Source: Rummagene, which extracts columns of genes from supplementary tables. Genes are given as human symbols even where the study used another organism, and not in the table's order.

Genes (30): BMP1, CDH3, COL1A1, COL1A2, COL27A1, COL4A1, COL5A1, COL5A2, COL7A1, CTHRC1, FNDC3B, GSDME, HOMER3, IFI44, IFI6, ISG15, KLF7, KRT17, LAMC2, MICAL2, NID2, NRP2, PANX1, PLAUR, POSTN, SLC16A1, SOX4, SULF1, TGFB1, THY1
Column: v1.xml-Table_1-Down-regulation_in_OSCC

Genes (41): CCL4, CDC6, CHST2, CNTNAP2, CXCL2, CXCL3, CXCL9, EPPK1, GBP5, GPR68, HAS3, HERC5, HOXB7, IFIT3, IL1B, KRT16, MACF1, MTHFD1L, MYO1B, NCF2, NETO2, NNMT, NREP, OAS2, OASL, OSMR, PDPN, PI15, PXDN, SERPINE1, SFRP4, SGIP1, SNX10, SOCS1, SOCS3, STAT1, TEAD4, THBS1, TREM2, USP18, VCAN
Column: v1.xml-Table_1-Unnamed_4

Genes (32): ABLIM3, AHNAK, ALDH1A1, ALOX12, ANKRD35, ARHGAP27, BCAS1, CALB2, CLEC3B, CYP2E1, EHD3, ELOVL6, EPS8L1, FUT6, GALNT12, HLF, KRT78, LYVE1, MYH11, PADI1, PGM5, PLAC9, PRSS3, PSCA, SHROOM3, TCP11L2, TNXB, TPPP, UGT1A4, UGT1A6, ZBTB7C, ZDHHC11
Column: v1.xml-Table_1-Unnamed_7

Genes (27): CCL4, CDC6, CNTNAP2, CXCL2, CXCL3, CXCL9, EPSTI1, FNDC3B, GBP5, GSDME, HOXB7, IFIT3, IL1B, KLF7, LAMC2, MTHFD1L, NCF2, NRP2, PI15, SERPINE1, SFRP4, SGIP1, SNX10, SOCS1, SOCS3, SULF1, USP18
Column: v1.xml-Table_4-Down-regulation_in_OSCC

Genes (14): ALDH1A1, ALOX12, ARHGAP27, CLEC3B, LYVE1, MYH11, PGM5, PLAC9, PRSS3, TNXB, TPPP, UGT1A10, ZBTB7C, ZDHHC11
Column: v1.xml-Table_4-Unnamed_4

Paper: PMC2575803
